Source: Rummagene, which extracts columns of genes from supplementary tables. Genes are given as human symbols even where the study used another organism, and not in the table's order.

Genes (17): CXCL2, CCR1, IL7R, CCL3L1, CCR5, GZMK, CCR7, CXCL3, IL6, IFNGR1, IL6R, CCL5, CCL20, IL5, PRF1, CXCL16, IL23R
Column: 41467_2021_27723_MOESM4_ESM.xlsx-FIG1e-Fig1e_Comparison_chemokine_expression_levels_between_men_and_women_in_lung_heart_kidney_liver_and_spleen
Caption: Soure Data

Genes (16): KLRG1, CD69, SLAMF7, CD83, KLRK1, TGFB2, IL6, IL15, CD96, CD244, TGFB3, BTLA, MKI67, FCGR3B, HAVCR2, PDCD1
Column: 41467_2021_27723_MOESM4_ESM.xlsx-FIG2c-Fig2c_Comparison_of_expression_of_selected_genes_between_sexes_of_lung_tissues_with_COVID-19
Caption: Soure Data

Genes (12): KLRK1, FCGR3B, CD83, SLAMF7, IL15, ENTPD1, PDCD1, LILRB1, GZMB, CD33, IL6, SIGLEC5
Column: 41467_2021_27723_MOESM4_ESM.xlsx-FIG3c-Fig3c_Comparison_of_selected_genes_expression_in_CD3_rich_regions_between_sexes_from_lung_tissues; 41467_2021_27723_MOESM4_ESM.xlsx-SFIG3b-sFig3b_Comparison_of_selected_genes_expression_in_CD68_rich_regions_between_sexes_from_lung_tissues
Caption: Soure Data

Genes (11): IL6, SIGLEC5, SLAMF7, PDCD1, CD33, GZMB, KLRK1, IL15, CD83, LILRB1, ENTPD1
Column: 41467_2021_27723_MOESM4_ESM.xlsx-SFIG5b_5c-sFig5b_5c_Comparison_of_selected_genes_expression_in_CD3_rich_regions_between_sexes_in_multi-organs; 41467_2021_27723_MOESM4_ESM.xlsx-SFIG5d_5e-sFig5d_5e_Comparison_of_selected_genes_expression_in_CD68_rich_regions_between_sexes_in_multi-organs
Caption: Soure Data

Paper: PMC8755743
